Paper: PMC8631932
Gene lists read by software from the paper's tables and supplementary files (Rummagene). Names were converted to human gene symbols, whatever the organism studied; row order is not kept.

Column: fmed-08-739810.nxml--Unnamed_1
Caption: date, mutations in many telomere-related genes have been found to be associated with IPF (**Table 1**)  Gene mutations associated with telomere dysfunction in idiopathic pulmonary fibrosisTERTTERCDKC1TIN2RTEL1PARNNAF1NOP10NHP2TPP1ZCCHC8
Genes (10): PARN, NOP10, NHP2, ZCCHC8, TINF2, RTEL1, NAF1, DKC1, TPP1, TERT
